Paper: PMC8492312
Source: Rummagene, which extracts columns of genes from supplementary tables. Genes are given as human symbols even where the study used another organism, and not in the table's order.

Column: jciinsight-6-150114-s252.xlsx-Suppl_Table_4-Unnamed_8
Caption: Supplemental tables 1-9
Genes (30): NCK1 HCFC1 HMGB2 CDK9 STAT3 SRRM1 CDK12 YAP1 CSTF3 ASF1A PHF8 TET1 STAT1 PAF1 SRPK1 RBM8A WDR75 HDAC2 WDR33 SRSF6 CCNT1 SRSF1 BRD4 SRSF3 GTF2I TRIP4 SNW1 RRP1B JUNB C1QBP
